Paper: PMC3726675
Source: Rummagene, which extracts columns of genes from supplementary tables. Genes are given as human symbols even where the study used another organism, and not in the table's order.

Column: pone.0067776.s002.xlsx-GeneSummary-Gene; pone.0067776.s002.xlsx-SNP_Results-Gene
Caption: 17 SNPs in PRKG1, 9 SNPs in CNTN4, and 5 SNPs in PRKCE (see **File S2**)  This file includes details of the 167 genes ranked by three categories and their SNPs with association results in The Irish Study of High Density Schizophrenia Families (ISHDSF) samples.(XLSX)  Click here for additional data file
Genes (166): ABI1, ABL1, ADGRB1, ADORA1, ALDH1A2, ALDH5A1, ALK, AMH, APOB, BABAM2, BLOC1S5, BLOC1S6, CA2, CAPG, CASP3, CCKAR, CCND3, CDC25C, CDK5RAP2, CDKN1A, CDKN2A, CDKN2B, CHL1, CLPS, CMYA5, CNTN4, CNTN6, CRIPT, CSNK2B, DOK2, DPYSL3, DPYSL4, DPYSL5, DR1, DRD1, DSP, DTNB, EBAG9, EGFR, EGR1, EMX1, ENPP2, ESR1, FDX1, FER, FEZ2, FGFR1, FKBP5, FKTN, GADD45B, GFRA3, GLRA1, GPM6A, GRB10, GRIA1, GSN, GSR, HAVCR1, HCN2, HDAC3, HEY1, HLA-DRA, HOMER1, HSPA1A, HSPA4, HSPA5, IKBKB, IL10, IL19, IL3, IL4, INSR, IRF1, KCNB2, KIF3A, KISS1, LHX2, LHX6, LIMK1, LPL, LRRC1, LYN, MAL, MAP2K2, MAP3K5, MAP3K8, MAPK14, MAPK8, MAPKAPK2, MAT2A, MATK, MDH1, MEF2C, MGMT, MOG, MYC, MYLIP, NCK2, NCOA2, NMBR, NOTCH1, NPAS2, NR2F1, NR2F2, NR3C1, NRG1, NRG2, NRP1, NRTN, NSD1, NTF3, NTNG1, OAZ2, OPTN, OTX1, PBX3, PDGFRB, PHOX2B, PHYH, PIGF, PIM1, PLXNA2, POMT1, PPP2R2B, PRKCE, PRKDC, PRKG1, PRTFDC1, PSPN, PTK2, PTK2B, PXN, RASA1, RET, RGS3, RIPK1, RNF14, RXRB, SEMA6A, SEMA6B, SGTA, SH3GL2, SIN3A, SIX3, SLC1A4, SLIT3, SNTB2, SNTG1, SOS1, SPAG6, SRF, TCF3, TFAP2A, TGFA, TLE5, TNC, TNFAIP3, TNFRSF10B, TSC1, UTRN, VAV2, VAV3, VIM, WRN, XDH, XPO1
